Paper: PMC3461579
Source: Rummagene, which extracts columns of genes from supplementary tables. Genes are given as human symbols even where the study used another organism, and not in the table's order.

Column: v1.xml-Table_2-Gene
Genes (8): MYO6, OTOF, RDX, GJB2, SLC26A4, TMC1, TRIOBP, MYO15A

Column: v1.xml-Table_2-Locus
Genes (7): GJB2, SLC26A4, MYO15A, RDX, MYO6, TRIOBP, OTOF
